Source: Rummagene, which extracts columns of genes from supplementary tables. Genes are given as human symbols even where the study used another organism, and not in the table's order.

Genes (208): ZNF385D BLTP3A CDKL2 PKD2 HEBP2 FCER1G INAFM2 PLBD1 POU5F2 HOXD1 SLC7A6 SMPD3 APOC3 ABCB1 HBE1 CACNA2D4 ASPNAT CAMKK2 MAP2K5 SULT1E1 SLC38A2 GK ARRDC3 PBLD THBD RHOD SLC43A3 PLK2 VWA5A KLF11 HELZ2 EML2 SLC6A8 NOTCH3 NHERF2 EPHX1 ARSB ARID5B SCARB1 ITPR1 ZNF182 NPHP3 MST1R MEP1B HMOX1 PPP1R15A KLF7 SLC19A1 ARMCX5 PMEPA1 ZFP62 DPRX TKTL1 IRF6 H6PD ARMCX1 SNX9 CASS4 RFFL NPAS2 NECAB3 DNMT3B VAT1 ANXA3 DYRK2 SLC16A14 NEURL1 HABP4 TNFRSF21 F3 IER5 SELENOS PHOX2A KRT7 TERB1 ARRDC4 LGALSL ZFPM1 ABCA12 METRNL SLC15A2 ETNPPL SLC26A4 PHYH MFAP5 CREB3L1 PFKFB3 PXDC1 TUBB2B ABHD6 GPR137C RHOU CPS1 AK3 DNAJB9 SUSD2 LIPE SLC2A2 KRT19 PECR CSRP1 SLC6A9 KIF1A ZNF239 BAD GPR137B SLC34A2 PYGL CCDC14 A2ML1 ZNF514 OPLAH LARGE2 TXNIP CHAC1 ID4 GIN1 TGFB2 DHRS1 SLC39A8 SLC30A1 SIX4 FAM151A ZDHHC21 DEGS2 ADAM19 CHST14 LCT MAPK8IP1 THNSL1 DYSF ZNF529 SERPINB6 CHRM4 IKBIP SLC24A1 PARP9 PPP1R26 FSIP2 AKNA USP43 KCNQ5 DGKA ITPRIPL2 CTNNA3 SFT2D2 SLC12A7 HDAC7 ASCL2 EPB41L4A SOX17 FMR1NB SLC37A2 SERPINB5 ZBTB26 CUBN DOCK11 EFS DDIT3 DIPK1A IGFBP2 CKB KMT5C RIOX1 LAMB3 CASQ2 TRPC1 FAM169A RAB17 PLCD3 SLC36A2 CD200R1 PKN1 CRISPLD2 CSRNP1 PHGDH PYCR1 ARL6IP5 PRKAB2 ATF3 MANEAL POU2F2 ACOT6 TEX19 TCEA3 ZNF567 CACNA2D2 TMEFF1 ARG2 SLC10A1 TRAF3IP2 OSGIN1 SMIM1 GSTA4 MGLL KCNG3 LSM11 CXCR4 VGLL1 DUSP6 MME CYP1A1 ELL2 KLF17 NUCB2 KLF10 CDO1 PORCN
Column: 40104_2021_672_MOESM5_ESM.xlsx-Table_S8_IVCvsCo_DEG_LogFC_2-Ssc_Gene_symbol

Genes (230): NOS1AP SLC12A7 KLF11 KCNQ5 HBE1 CDKL2 SERPINB5 DDIT3 GPR137B MAPK8IP1 MGLL MST1R H2BC21 DPRX PFKFB3 PHGDH EPB41L4A SFT2D2 SERPINB6 HABP4 PBLD NUCB2 RAB17 TRIM75 BAD ZBTB26 H3C15 PPP1R15A PKD2 TERB1 PLK2 ABCA12 RBMX KIF1A PYCR1 CHRM4 MAP2K5 F3 SMIM1 KLF7 CSPG4 PORCN SLC6A8 FAM169A ARRDC4 SUSD2 AK3 TEX19 DUSP6 PYGL CRISPLD2 LGALSL TUBB2B H3C14 PRKAB2 SLC38A2 FMR1NB H2BC18 PXDC1 RPS2 OSGIN1 CACNA2D4 SLC34A2 SLC6A9 ARL6IP5 TNFRSF21 SLC43A3 SOX17 ABHD6 ADAM19 LIPE RPL21 INAFM2 DYSF VWA5A SLC30A1 NHERF2 GSTA4 ADAM32 NEURL1 ARMCX5 AKNA DNAJB9 ITPR1 ZNF514 LCT CASS4 THBD CACNA2D2 SLC10A1 TKTL1 CXCR4 ASPNAT TMEFF1 H2AC18 NECAB3 MME OPLAH RHOU SNX9 SLC37A2 IRF6 IKBIP MANEAL DYRK2 CASQ2 METRNL GK ACOT6 GPR137C CYP1A1 CDO1 HOXD1 ARID5B ZNF239 IGFBP2 SLC16A14 ITPRIPL2 TGFB2 SLC19A1 CAMKK2 ATF3 ARSB NPHP3 DIPK1A CCDC14 EFS KRT7 KCNG3 CSRP1 MEP1B THNSL1 ETNPPL PHYH HEBP2 TRPC1 SIX4 SMPD3 PPP1R26 PLBD1 ARG2 BLTP3A FCER1G DNMT3B CUBN VAT1 RHOD HELZ2 ANXA3 ZNF529 ASCL2 FAM151A FSIP2 PLCD3 CPS1 MXRA5 KMT5C ZFPM1 SLC39A8 ZFP62 ZNF385D MFAP5 APOC3 LARGE2 CTNNA3 RFFL RBM3 DHRS1 CHST14 HDAC7 A2ML1 DEGS2 EML2 PMEPA1 LAMB3 PHOX2A SUMO2 DGKA CHAC1 POU2F2 ID4 GIN1 SCARB1 ZNF567 SLC2A2 ZDHHC21 SLC15A2 HIGD1A SLC7A6 CREB3L1 ELL2 H2AC20 CD200R1 KRT19 TXNIP PKN1 NPAS2 KLF17 IER5 VGLL1 H6PD GTPBP6 CKB KLF10 SLC26A4 EPHX1 PARP9 RIOX1 SULT1E1 NOTCH3 SELENOS DOCK11 SLC36A2 TCEA3 TRAF3IP2 CSRNP1 PECR SLC24A1 CHCHD2 POGLUT3 USP43 H2AC6 HMOX1 ZNF182 ARMCX1 ARRDC3 LSM11 ABCB1 ALPI POU5F2
Column: 40104_2021_672_MOESM5_ESM.xlsx-Table_S8_IVCvsCo_DEG_LogFC_2-Hsa_Gene_symbol

Genes (53): FOSL1 UBTFL1 GBX1 CRYAB RASSF4 BTG2 PLAGL1 NKAIN2 CYP1A1 ETS1 LY6G6C RUSC2 ZBTB20 UCHL1 MACC1 EMP1 BHLHE40 ANKRD1 PKD2 CCN1 SCEL MAP3K5 ANXA8 PDE2A CCDC112 GABARAPL1 TG MBNL2 ARID5B TM4SF1 ENC1 GPR143 TGFB1 COL17A1 ATP1B1 OCIAD2 SRXN1 C3AR1 GABRP SLC10A1 SPP1 SERPINE1 CDSN ATF3 PLET1 DKK3 CAVIN1 MAML2 PLK3 CCN2 KIF3C GSTA4 FADS2
Column: 40104_2021_672_MOESM5_ESM.xlsx-Table_S9_VITvsIVC_DEG_LogFC_2-Ssc_Gene_symbol

Genes (59): DKK3 GABARAPL1 PLK3 SRXN1 ARID5B SERPINE1 EMP1 MT1X RPS2 CDSN RUSC2 ETS1 CCDC112 NKAIN2 PDE2A FADS2 ANKRD1 SF3B4 MACC1 SCEL TGFB1 CYP1A1 GSTA4 PKD2 PLET1 CCN2 SPP1 OCIAD2 TG FOSL1 BHLHE40 KIF3C NXF3 CAVIN1 ZBTB20 RPS23 MAML2 ATP1B1 PLAGL1 MBNL2 RASSF4 TM4SF1 SLC10A1 C3AR1 COL17A1 UBTFL1 BTG2 CRYAB MAP3K5 GBX1 ANXA8 ENC1 GABRP ATF3 ALPI GPR143 LY6G6C CCN1 UCHL1
Column: 40104_2021_672_MOESM5_ESM.xlsx-Table_S9_VITvsIVC_DEG_LogFC_2-Hsa_Gene_symbol

Genes (2195): PARP9 ITPR3 NDUFAB1 GPAM EDEM1 HECA SMC2 SLC16A1 PAICS OXR1 ACAD10 SGK1 RHNO1 EP300 SSB CAB39 SINHCAF SMIM1 ANXA2 SEC23A PMM2 KDM5B GLRX FOLR1 DEGS2 CDK4 KIT TCF7L1 GINM1 LPP F2R DNAJB9 MIB1 AKR1A1 AQP9 PIH1D1 PPP1R21 EIF2B5 UGCG MRTO4 ZNF248 RAB21 TRAF3IP2 FTSJ3 EPB41L4A CDKL2 PARP1 CKB BID SLF1 CCDC112 SRA1 GATA3 DNAJC10 HMOX1 CEP68 NHSL3 PEPD CAMKK2 A2ML1 MTCH2 BRD9 SWT1 G3BP2 CYP2R1 DYNC1I2 HERC3 CAMK2D NLRX1 HDAC7 CCN2 MSL1 ALDH7A1 AIF1 M6PR GAB2 ZDHHC4 BCAR1 NUCB2 HNRNPC HOOK3 HEATR5A B4GALNT3 GCNT3 HSPH1 METTL21A MTMR2 SLC34A2 GPBP1 ARL16 NCLN MME ZNF182 CLK1 SMCR8 AGPS ZNF236 ZNHIT3 MIMS1 ZNF654 H1-6 SLC40A1 PPP4R3A GABRP PHKB RALBP1 PODXL SBDS SACM1L ZNF674 NPM1 NAGA NHERF2 CBLL1 SIRT1 SELENOS NUPR1 SFXN1 SLC15A2 DCUN1D3 TMEM106B SORBS2 ZNF514 EIF1 RC3H1 BRPF3 ZNF185 TALDO1 CTSK CNTFR ZDBF2 MTFR1L FAAH APBB3 FLNA HSD17B12 LAMB2 PLOD1 ABCA7 DGKH CCSER2 CPEB2 PLK3 HIPK3 WDR72 KLF16 BLZF1 TM4SF1 CIRBP MCM7 IVNS1ABP OSTF1 RRAS2 TMED8 LRRFIP1 RDH13 RAD51B TACC1 PSEN1 DHRS1 CIAO2A IQGAP2 NHERF1 DTWD2 AASDH DDX19A NICN1 PHOX2A SUPT5H SYCP1 KLF17 FYB1 PTPN3 KIAA1217 CROT ZNF608 PM20D2 LSM8 POLD2 TRAM2 FTL ZNF567 ASCL2 ATG4B DIS3L UBE2I PAIP2B RHBDF1 DAB2 SLC19A2 WWC3 DYRK2 CCDC68 RCN2 DUSP6 SLC25A5 PRELID3B ULK1 MGAT2 YPEL5 CFL2 DAB2IP ZNF484 VANGL1 ADGRA3 PI4KA PRDX6 SAP18 CDC42BPB ARHGEF26 LBR HPRT1 EMP1 RASSF4 APOA1 SAMD4B COQ7 DMAC2 MCM3 NTNG1 LRPAP1 PRPF38B MACF1 EIF5A CAP1 FCER1G CITED4 ITPR1 EI24 SLC39A1 SNX2 GOLGA7 DARS2 MTUS1 LMTK2 TES ATG2B GOLT1B OTULIN DNAJC16 PHKA1 NAAA RBPJ MATCAP2 FAF1 MIEF1 EIF4A1 FOXJ3 TRIM28 GLO1 KLHL27 UGP2 LAMB1 HOOK2 PRMT1 G6PD INPP5D ACAA1 CDCA8 ARG1 TMEM165 NID1 SLBP YTHDF2 LATS2 KLF4 NOP58 FCHO2 CNBP SLC37A2 SLC7A7 FAM8A1 ACYP1 ASAH1 RCAN1 SLC30A1 NBEAL1 FARP1 SEPHS2 PDK1 PARVB ABRACL CHCHD7 DDX39B PEX7 MMS22L TOMM70 KPNB1 TIMD4 GRHL2 SLC25A13 FAM131C CCDC85C MAPK4 MIA3 EIF4E3 MAPK6 EZH1 SELENOF UBE2M ZBTB44 AKIRIN2 MKNK2 ARG2 MCM5 KATNBL1 DUSP5 MACC1 PLET1 ZNF764 XPC DIAPH2 NUAK2 FADS2 TKTL1 RMND5B CCNB1 JUND ZFPM1 MTA3 RBM7 THAP5 PUM1 ENDOD1 FGFR2 PDGFRA ZFP62 SMC4 MEPCE TXNIP IER3 SLC2A13 RNF103 NANOS1 HMGA1 CALHM5 MATR3 CHRM2 MRPL51 DEPDC7 ABR TENT5B DCTPP1 PDE2A UBE2H PDXK UPP1 NHLRC3 PDK3 PXMP4 ARL4A UPRT TIPARP BRMS1L PAPSS1 KTN1 MESD CSTF3 LIPE ANXA7 NCOR1 ZDHHC21 PRTG SEPTIN9 PHF3 DYNLRB1 MTFP1 PARP4 ZNF277 EZR FGFR3 MAGED1 FBXO30 ZNF592 BPTF PACS1 ZNF184 ZNF792 JMJD6 HACE1 MSH3 AMER1 NRP1 SLC22A5 NOSTRIN SLU7 MDM2 ADNP2 LRP2 USP48 GRAMD1B DNMT3B RHOT1 ILDR1 RCAN3 INPP5F TBC1D13 SGIP1 PAPPA KAT6A CYB5A PITPNM1 ABHD17C ZBTB39 UXS1 LRRC28 BTF3L4 PTPN13 HNRNPL MSN MAFG NANS BRWD1 NFYA JADE1 MAN1A2 RANBP1 PREP CCNA2 HIGD1A MEP1B SLC12A6 ZKSCAN7 PRRG4 CERS5 OAS2 ZBTB8A TUBGCP3 RBM10 TEX19 TAMM41 OCIAD2 STK17A ANKRD1 SUGP2 ETNPPL ARID4A DPPA2 NUMB FUCA2 PTPRJ TOPBP1 TWNK CRIM1 SRC EYA3 DKC1 SLC7A3 EXOG NEURL1 ATXN7 FAM3C BIRC5 GTPBP2 HELZ2 CSRP1 CDC42EP1 CYBRD1 LZTS2 USP54 PRKAG2 OSTC SCD EPS15 NIPAL1 ENTREP1 MAGEF1 GLMP SUV39H2 THNSL1 METTL2A SH3D19 STIP1 ACADM GPR143 ATP6AP1 LAMA1 B3GNT5 INCENP ARRDC1 ASS1 DOCK11 XRCC6 ARHGAP18 SYNE2 PXYLP1 NARS1 PLOD3 NOP2 DSC3 MBNL1 MKI67 ASPM ATF3 KMT2A ICMT ATF6 ATP5MG UBE2Q2 SIPA1L1 TIMM8A TENT5A ARMCX5 CLDND1 LMO4 APAF1 SUCLA2 SCAF4 GCLM RGN MAP4K5 LIMS1 JAKMIP3 TINAGL1 CREBBP HIBADH CEBPZ STK40 LASP1 BTBD3 TGFB2 CHST14 BHLHE40 ZNF384 CHD9 ITSN2 MBOAT1 PPP1CC DNPEP PIGH ZBTB7A APOC3 PRKCA LDHA GPCPD1 TAGLN2 ADAM9 PPP5C MGLL UBQLN2 PPP1R16B SHF ZNF322 PAPLN BCLAF3 SF3A2 ALAS1 ATIC VWA5A STMN1 ATF7IP2 DMXL1 ARRDC3 ZSWIM6 SRSF10 IDH1 ARHGEF2 IER2 TSC22D2 APOE S100A11 LARGE2 PLEC STS GLUL SH3GL1 CAMKK1 ZBTB18 RUNX1T1 CABIN1 DDIT4 ADI1 IPPK AAMP MSH2 SLC25A44 TRIO POC1B SMAD4 EPHB3 ZNF260 ANKRD50 FBXO25 SORBS1 TMEM86A RSL24D1 KMT5C TMEM115 VPS8 ANXA3 PLCD1 PFKFB2 STAT3 SYNE1 ANK2 OTUD1 POLR2C MYBL1 MAP4K4 ADAM33 ARHGAP5 PIM2 HOXD1 LCT EFNA1 MTA2 CARHSP1 NOP56 TMEM260 NOS3 RHOD PIP4K2B EXOC1 MCOLN2 DAG1 ID4 FZD3 FEZ2 LSM11 STXBP3 ATP5MC1 CDV3 CDCP1 TYK2 FSIP2 TPBG NSA2 KIF3A YAE1 FBXO42 MSX2 BTG2 CLDN8 UQCRQ GPR160 NOP14 TNFRSF19 TSR2 GALNT11 TMED10 ATP8A1 WRAP53 CPS1 WASHC4 NUDT3 PPP1R9A TCEA3 SRPRA ARID1A RASGRP1 TARBP1 FBXW4 GART MCM4 ESRRG NDUFB6 DSG3 ACOT6 HSPD1 AP1B1 NME2 FGF2 CBX4 ZNF462 SNIP1 HIPK2 SLC35A3 KRT19 AFF1 LRATD2 SH3BGRL3 NUTF2 SEC24A ALCAM R3HCC1L WDR7 RRS1 TRIM10 CHAF1A USP53 METAP2 PGRMC1 CDO1 ABHD4 LRRC59 MAP3K5 MMP14 SLC25A10 TRPC1 PTGFRN SATB2 ZNF470 DPPA3 COASY CDK6 ESRRB DSP PANK1 SRM UBE2F SLC31A1 KRT7 TATDN3 SKIL ARAF BRI3BP PROS1 ZNF385D ACTR8 ARL8B ERGIC1 PLA2G4A CDSN MGAT4B PCYOX1 AEBP2 XPNPEP3 CAPNS1 ARIH1 ARID2 MYO1D ACTL6A HSPA8 COX7A2L ANKRD52 CRKL ACTA1 AMMECR1L NT5DC1 GGH SCARB1 MAML2 SLC38A9 SEC61A1 RAB11FIP4 TIMM21 ALKBH5 IL6 CREB3L1 USP22 ZNHIT1 DHX15 KIAA0319L KIF1A E2F8 PGBD5 TP53INP1 PHYH OSBPL1A ZNF318 GCA DHFR RBM4 CASP8 ARPC1A H3C6 BNIP3 TTI2 FAM81A MLLT10 TP53BP2 CATSPERG CAVIN1 TBC1D15 DEPDC5 CAPG ABHD14B SPG11 PRR13 TGFB1 SEPTIN11 MARCHF5 IRF2BP2 HNRNPF TOMM5 SUOX SIX4 ABHD6 NOP53 KIF11 ARL5B SKA3 PLA2G15 NUCLEOLIN FGD4 SLC26A6 TFAP2A TBCA DEPDC1B ATP6V1A CDC42SE2 MON1B AGTPBP1 OSGIN1 MRPL18 TP53BP1 STAT5A MRTFA PC AKAP6 PANK3 HSPA12A HBE1 ISOC1 RFESD CENPF TRIM8 UQCRC1 RDH10 ZC3H6 SMTN CERS2 EEIG2 LRP1 C2CD2 FUS TMED2 RASGRF2 ATP6V0A4 TTC3 LDHB PIK3CB MASTL NOLC1 BLTP2 UBTFL1 PPP1R15A AGPAT5 DPAGT1 SCNN1A DOCK9 EOGT TUBE1 DIP2B CENPE SORT1 RNF157 UNC119B SLC17A5 EFS BTBD2 CANX PLEKHA8 PECR RIPK4 MPC1 LMAN2 RRP1B ZNF33B PKIA RHOQ KIF23 H1-5 CHMP2B XBP1 LATS1 HNF1B CACNA1E R3HDM2 KCTD10 LMNB1 HYOU1 RSU1 UBA3 HACD2 HCFC1 NSD1 RAB31 SQSTM1 UBE3C HNRNPK SLC49A3 PHOSPHO1 STXBP2 SLC20A2 SLC13A5 RAB3IL1 ATP6AP2 NUB1 DUSP11 ZNF207 STX7 TBC1D14 DPRX SNX9 POLB NIPAL3 SLC46A3 MTHFSD TPM3 EIF4G2 MAPK3 SLK ARID3B ZIM2 STOM GRHL1 FUT4 CTSD NDUFAF4 MBNL2 STK10 NFU1 GCSH YPEL2 GTF2H1 GJA1 TIMM8B GLRX5 DESI1 CKS2 AAR2 SUPT6H PFKFB3 POLR1C LRRC8E ZNF114 TAF4B ATL3 DUSP14 JAK1 VGLL1 JUP PPP6R2 FGD3 PLD3 FGFR4 FMR1NB CLIC4 ATP8B1 SPOPL HYCC1 BCAS2 USP42 HP1BP3 MYO9B CHMP3 MOCS1 RBM4B TRIM33 ELF1 GK ABCC2 LAMC3 PCDH1 LSR ZBTB38 POLR2E STK24 FBXW7 RIPOR1 SETDB1 EBNA1BP2 RBM25 CACNA2D4 PEA15 CHD2 NCOA3 TMED4 ADK KLK12 TAF1D FAM169A REL PIM3 SLC6A8 ATF4 SH3RF1 AXIN2 SPECC1L HS6ST1 RBM27 MYL3 LYN SOWAHC RDH11 PDHB ERBB4 ATP1B3 RBL2 RIN3 TGFBR3 PPM1F PXDC1 DKKL1 HNRNPM PON2 UBAP2L MEIS2 PKP4 KIAA1549 PYCR1 MAGI1 CYP1A1 FURIN SMIM13 HSP90AA1 REPS2 PDHA1 ECHDC1 MTHFD1L EFCAB14 YBX3 TMCC3 CERT1 UBE2S ARHGAP29 RASA2 IVL SF3B5 GBX1 TRA2B GABBR1 ENPP4 MRPS30 TMEM65 AHCYL2 ZNFX1 RNF122 GOLGB1 NDUFA12 OAT HERPUD1 TTK UBA6 TMEM87B DCLRE1C GNB2 GPD1L TXNDC11 MANF ABAT PTK7 DPH2 SRXN1 ZFP64 DDX39A CACYBP SEMA3G EPS15L1 CTSV EIF2AK1 FAM20C CHPT1 LITAF HSPA5 CASS4 SUSD2 HEATR3 ASNSD1 TEP1 USP43 CASP8AP2 DLG3 KCNQ5 HENMT1 ALG5 SERTAD2 TXN AKNA USP1 UBE3B CPT1A ARHGEF16 KIFC1 FNDC3B TRPV2 CEP85 GM2A CKMT1A TGDS IST1 MAN2A2 ARHGAP35 RBM22 B3GALNT1 REXO2 KCNG3 CHRM4 SMPD3 SSR3 CIB2 ETF1 ALDH1L2 NFKB1 KGD4 DHX38 CLUH SRD5A1 OPLAH MYCL TMEM268 MAN2C1 ESYT1 OSBPL6 TGFBR1 ZBTB34 CUBN KIAA0753 APC OTX2 CEP290 PRKAB2 MYRF LMNB2 CORO1C NCAPG RRBP1 SLC37A1 ITGA5 CPNE3 VEGFB PORCN LGALS3 DNAJC11 MICALL2 ADAM10 H1-2 RBM3 STT3B MRPS23 BCL2L11 GABPB1 SLCO2B1 RUFY3 LAMC1 SHCBP1 EIF4H HK2 ZNF703 RND3 CHAC1 ARID5B SLC43A2 RABGGTB KITLG SLC6A9 SH3YL1 SERPINE1 IL17RD EFR3A MAD2L1 PLAGL1 ABHD18 KCTD1 CAT ATP5PD NOCT WDR48 PRPS1 ME1 ACAD11 FANCF FHL3 B3GNT2 MRPL10 KIF1C NEDD4L AKAP7 LPIN1 HIGD2A RPL10 PTPN11 DDHD2 CNIH1 OTUD4 SERINC1 VIM PSPH SLC30A2 MAP3K20 HEBP2 SPINT1 CASD1 ZCCHC14 DYNC1H1 MDK ARAP2 TMEM170B ZMYND11 DDX3X SLC11A2 ACVR1 SLC25A30 LY6G6C LENG8 SLC66A2 KANSL3 MADD PHF11 CLSTN1 ETV3 FN1 TTN NUP62 ARL14EP CORO1B CARNMT1 RORA CTDSP2 SLC39A8 SLC2A3 LAMB3 SFT2D2 SLCO4C1 CD99 UBALD2 SLC7A5 ENC1 RAB3D PLA2G4F SESN2 PI4K2B LIMA1 LGALS1 FEN1 RHPN2 CNOT1 MICU3 ATP6V1C2 REXO5 SLC38A2 BLM WDR76 FLNC AOPEP DRAP1 BCL7A CHP1 C1QBP TMSB4X RRM2 NIPAL2 NOB1 SMAD1 LARP1B CCNI DENND5B THBD RUFY2 LARP7 PTP4A1 ERH TNKS2 ZFP91 SLC19A3 FAM111A ATP5F1D CCNB2 CKAP4 STARD3 NFAT5 ARSB ZNF24 SF3B1 PJA2 ADAM19 AASS ATOSA MRPL15 SLC12A7 SAR1A UBXN7 SLC35A4 SMAD5 DIP2A ACO1 RABGGTA PKN1 LHFPL2 TBC1D9B ZFAT COPZ1 ZMYM6 EIF3B CNN2 SLC7A6 ZDHHC9 NAA10 USP36 APPL1 NMNAT1 MID1IP1 SMURF1 MGMT POU5F1 NOTCH3 BAK1 SERPINB5 NTAQ1 VPS13D PPL PTPMT1 RTRAF SETDB2 TIMM50 HNRNPH2 RUSC2 NDFIP2 FAM204A SPSB1 CAMSAP1 P4HA2 TG ABCA12 APOOL KRIT1 BBX RAB38 RBBP7 HBP1 OGA SLC10A1 ENGASE CRYAB SKP2 SH3RF2 SLC25A32 PDGFA CDC27 USP30 ETS1 EIF3A TOP2A PEX10 HMGB3 CD109 KHNYN EED SND1 SLC36A2 ZNF354A ZMAT3 H2AZ1 CHD1L CDK12 PCK2 MCM10 STXBP4 NUP153 ACAT2 SOX17 FAM185A ENOPH1 RALA CRISPLD2 MSANTD4 TBC1D16 PPP3CC PYGL PANX2 PTGES SERP1 UBR5 KIDINS220 SLC20A1 PRUNE2 CERS3 RRP8 RIOX1 CACNB2 SEMA5A DOCK8 RPN1 INPP5B MCCC2 NPHP3 LGALSL PHF21A NCOA4 SLC60A2 WSB2 SART1 CASQ2 POLE AIMP2 PALLD TUBB2B ZNF692 EPPK1 SPP1 OPTN COG6 HTATIP2 SMIM10L1 PALS1 KLHL8 GPR137B SRSF2 OVOL2 BTRC ALAD ATP1A1 TNFAIP1 DENND2D ORC4 BRD2 UBE2G1 INAFM2 POLR2B JPT2 HERC5 SSH1 GPRC5B ZDHHC2 CPNE7 SUPT4H1 ALG10 CLN8 TPM1 EPHA4 MARK4 HIP1R C4BPA MAU2 NUP98 PLBD2 SRCAP VEZT NKAIN2 LYAR RCHY1 CASP10 SLC24A4 RTL6 GALNT7 KCTD6 ZFP42 ATP1B1 ELF3 UQCC3 COA7 ASPNAT DHX9 COQ10B PARD3B CCNT2 TIMCC UBR7 RHOG SULT1E1 PTPDC1 DBT DLGAP5 NUCKS1 PTGS2 KATNAL1 MRPL12 H1-1 UBASH3B MAP7D1 EEF2K VCPIP1 SGF29 SEPSECS NIPA2 ZBTB37 LGALS8 FRMD4A PTBP1 BRIX1 RAB11FIP1 TRAPPC11 PLEKHG2 MEAK7 NFKB2 S100A10 SUFU ARMCX1 CPEB3 PHYHD1 BZW1 VPS13A NDUFB5 HDAC1 BLTP3A METTL4 RREB1 RFWD3 ALYREF ACAT1 USP28 RALGDS MREG TPM4 STYX VDAC1 NME6 DDX42 DNAH9 SNX8 ALS2 DCUN1D2 ARHGAP17 PPP1R12B IPMK FAXDC2 SCEL ZNF598 ESYT2 RPRD1B OSBPL10 BMPR1B OXCT1 TMEM33 CD47 FEZ1 CHST9 MOSMO AP2B1 VCL AZI2 SPTY2D1 HABP4 U2AF2 STX17 GDI1 ERF GRWD1 PDSS1 RHOV MYEF2 IER5 PPP1R18 DICER1 KIF3C GADD45B HNRNPA3 BEND3 POU2F2 IGFBP2 SLC46A1 MPP1 GPR137C UFM1 HYDIN PURA SNRPC NCK1 MARCHF8 RAB3GAP2 ETS2 GSTA4 MPZL1 EMG1 MRPS12 NOX4 KLF10 GSPT1 ZBTB2 SNX12 IDH3G ADD1 IQSEC1 NDUFB10 ARHGAP33 SPART POLK DUSP1 MYO6 ABTB1 PIKFYVE BTD LPGAT1 PBLD ZNF644 RHOU GPAT3 TCP1 RBM12 RAB7B PNPLA6 SLC28A3 PKD1 CHIC2 CHEK1 ATP5F1C NXF1 SEMA4C CTNNA3 ARL8A TRIB1 DZIP3 PGM2 MGST3 ATP5F1A ARHGEF18 SNX18 LAT CPPED1 PCNA CPSF2 TMEM9 QDPR CRABP2 ACSL6 CDC42EP4 RBMX SLC25A3 SH3BP4 RHOBTB2 GOLGA4 EVI5 CDT1 CALD1 MRM3 ZNRF2 SLC3A1 GABPA RHOB KDSR NPC1 INTS6 PRELID1 TIMM13 CD81 GGCX UFD1 GABARAPL1 SLC24A1 DHX32 LZIC GINS3 HSPE1 FH SLC43A3 TBC1D9 STX6 ANXA8 DCLK2 ADIPOR2 SRSF12 PHRF1 AFAP1L2 MARCKS CDC6 SLC16A14 MAP3K4 CLIC6 CEP170B PCF11 DNAH10 TXLNA SLC13A4 MCL1 GLA SF1 CD55 ANO5 DYSF ELMO2 ELMOD2 CNKSR3 PA2G4 LGR4 TFAM HNF4A LAMA5 COPG2 RELCH BLTP1 CLDN6 SRSF1 MANEAL BTAF1 IQGAP1 DDIT3 DNA2 SNX7 ANXA5 ZNF518A CANT1 ARF1 MAP1A PPP1R14B TOMM40 NASP TAP1 TECR TAF11 SMPD2 DAZL METAP1 PRKCI WARS1 PMEPA1 PLEKHA1 IFFO2 PNPT1 CSRNP1 TXNDC16 MYL9 SH3PXD2A TDRD1 AMT TFRC AK3 SLC39A4 RALB EPHB4 DPM1 CHERP SMAD2 SLC2A2 TRADD KPNA5 KLF7 HAVCR1 KIF13A FBLN2 ORC1 PCGF3 FXYD4 CPXM1 BTG3 XRN1 POU5F2 TOP1 MYH14 GALNT3 H2BC5 CCDC15 STK36 KDM1B ASPRV1 CBFA2T2 PTMS ZFP90 NDUFB11 CISD2 TUBB4A ZNF800 SEPTIN10 INO80 ACTR2 RAN NTPCR DCAF8 GSR SOWAHB MCFD2 MRPS6 ZNF142 SON DHRS4 CXCR4 ATP5ME ACTN1 ERC1 MROH1 B3GALNT2 OGT TSR1 ALG13 SUN1 ARL6IP5 MFHAS1 TFE3 PFKL ARRDC4 PRPF19 ATP6V1E1 FERMT1 LYRM9 RAP1A MOB3B COLGALT1 FAR1 GALNT1 DOCK6 HEXIM1 USP31 SCOC STAT5B SFPQ RHBDD1 GSS LRRC8D ABHD12 ZNF704 COL4A1 UCHL1 R3HDM4 PHGDH MED26 TENT2 CTSC ANXA1 ABCB1 MCRIP2 GSN LRRC58 VAT1 CHD7 SERPINB1 AKR7A2 TMPO RAB24 SALL4 TMEM109 ATF7IP PLBD1 PLCB3 LRIG1 CCN1 RPAP3 MINPP1 RAB1A TERB1 TMBIM1 ST6GALNAC4 ADAP2 ECE1 SPRY4 WAC LRIG2 SPTBN1 IRF6 SERTAD3 TTF2 TNFRSF21 ADAMTS9 NUDT4 ZBTB33 TM9SF2 ACAA2 SRSF5 CACNA2D2 MAPK14 TMEM63B SGMS2 AKAP1 GLT8D1 MGAT5 PLPBP DLC1 AAK1 GTF3C3 AHNAK SLC2A1 MARCKSL1 SS18L1 CKS1B SLC41A2 CHCHD4 SPNS1 SMPDL3A APP RAI14 IDH3A CNOT9 PPA1 ARL4C ZNF283 NTN1 SMARCA2 AASDHPPT ZBTB26 SDF2L1 SLC16A6 FGD6 UACA L1CAM PRKD2 UEVLD SIRAL1 KLF11 PPP1R10 ERRFI1 BTBD1 ZNF239 MAPRE2 PPP3CB PELI2 VAMP8 MECP2 GIN1 SESN1 MAP2K5 CSRP2 DGKA GATA2 AP3D1 FYCO1 ATP6V0D2 DUT POLE3 MARF1 GJB3 TBC1D2 SOS2 PLK2 PTAR1 MYBBP1A NAA11 CALCRL VNN1 LARP4 DOCK7 ERMP1 TFCP2 CEMIP PIAS4 UQCRC2 GHITM KMT2D BCLAF1 SURF4 POLE4 INTS3 DACT1 ZFP30 ANKRD13A MIX23 ZNF197 ARL5A SLC37A4 MAP1B DDOST TBC1D8 SERPINB6 DIPK1A DENND4A MYL6 GRB10 JUN KIF21A RBM39 NOTCH2 PRKCB METRNL CTSB FBXO5 ESCO2 DDX18 CLTA AGL PXN KDM7A EGLN1 ZNF529 FAM151A FAM13B UNC13B DGKZ ZNF296 FBXO33 TYSND1 CCDC14 SLC29A1 FRAT2 PTPRF NFKBIB COL17A1 USP10 CPLANE1 HSD17B10 VEZF1 SPRTN TCN2 CCDC25 CDYL2 PLCG2 AFG3L2 CLCN5 CEBPD RAB6A EVPL METTL9 RANGAP1 ERP44 RAB3B PTCH1 MRPS22 AFF4 TLN1 BET1L TRMT1L IQGAP3 GDPD5 NPAS2 TRIP11 TMTC3 KLHL15 H6PD ARMC7 GMNN SAT1 HNRNPA2B1 PHLDA3 SCAMP2 PGPEP1 DOP1A SRSF6 RDX YY1 FDX1 MYH9 MYC ZDHHC5 UBC GNG2 UBE4B SPIRE1 EPHX1 C3AR1 ARHGEF5 DHRS11 CDKN1A PMAIP1 HMGN2 KIF1B CMC2 ECPAS PLCD3 CDKN3 BSDC1 ATP13A2 NAA50 PPP1R15B WDR11 SLC26A4 EML2 ADAMTS1 CALR CEP20 TMEFF1 SNRPB GRK2 ELL2 ODAD3 NDUFA2 SYNGR2 CEBPB GOLGA1 ATP2B4 IKZF2 DEF8 FADS1 WWTR1 METTL6 INIP FBLIM1 TOP3A RNPS1 ILF2 KMT2C PPIA GPI TASOR PIP4K2A YPEL3 TMX2 ITGB5 CD200R1 LYSMD4 HDAC5 ZYX TJP2 IKBIP MRM2 CAST HBEGF DKK3 GRAMD2B ZBED5 CPD ATP13A3 ATG3 RAB32 MLLT6 P2RY2 ATP5MC3 PPRC1 RFFL PABPC4 VPS33B GSK3B ANXA4 NDC1 IGF2BP1 MSRB1 LYRM7 SP1 TCP11 MMUT ATXN3 EIF4EBP2 GAR1 PPP1R26 DUSP10 LACC1 TJP3 DNAJA1 SOAT1 LIG1 APOA2 CDS2 RASAL2 RBM47 VPS13C RCSD1 SLC1A3 SMG1 RALGAPA2 CEP250 HSP90B1 DENND5A CDC37 MARCHF7 ARHGAP11A GADD45GIP1 BRDT SPTSSA SH3BP5 RPAP2 NECAB3 MFAP5 TRIAP1 OSER1 PQBP1 BCOR SPAG5 TRIM15 IL4I1 RWDD1 MYNN JADE3 RNF19A HLCS RAB17 VPS36 PKD2 RBM19 KNL1 LAP3 CALCOCO1 FDXR PUS3 RPS6KA3 MCM2 MIPOL1 GIGYF1 RNF130 PAWR SLC19A1 PLRG1 DBR1 EPC2 PELI1 PPIP5K2 EIF4G1 PTPN9 CD86 EWSR1 TXNRD3 NAV2 PCGF5 EGLN3 SLC10A3 AGGF1 MST1R PEAK1 MCPH1 CHD3 TOPORS DVL1 MAPK8IP1 FOXP1 EPB41L3 FOSL1 NSUN2 MYOF SLIRP PXK EPB41L5 ISYNA1 GPATCH2 SLC25A11 CERS6 ITPRIPL2 PPDPF PPM1H FAF2 KYAT1 ZBTB20 MYADM SVIL TMLHE F3 BAD DOCK5 ZBTB25 ZNF76 ISG20L2
Column: 40104_2021_672_MOESM7_ESM.xlsx-Table_S1_AnnotationDEG-original_id; 40104_2021_672_MOESM7_ESM.xlsx-Table_S3_Membership_Embryo-original_id; 40104_2021_672_MOESM7_ESM.xlsx-Table_S4_Membership_Oxidative-original_id; 40104_2021_672_MOESM7_ESM.xlsx-Table_S5_Membership_cellarrest-original_id; 40104_2021_672_MOESM7_ESM.xlsx-Table_S6_Membership_StressResp-original_id
Caption: IVC vs. CO were analysed using functional annotation databases in Metascape tool (Additional file **7**)  Additional file 7. Functional analysis of transcripts altered in vitrified, in vitro culture and control embryos. Contains: Table S1. Annotation of DEG in the three embryo comparisons: VIT vs. CO, IVC vs. CO and VIT vs. IVC. Table S2. Enrichment analysis of DEG in in the three embryo comparisons: VIT vs. CO, IVC vs. CO and VIT vs. IVC. Table S3. Membership data for embryo term by Metascape analysis. Table S4. Membership data for oxidative damage term by Metascape analysis. Table S5. Membership data for cell arrest term by Metascape analysis. Table S6. Membership data for stress response term by Metascape analysis. Table S7. List of genes derived from SOTA clustering analysis VIT vs. IVC comparison. Table S8. Functional analysis from cluster genes 1-4 derived from Metascape. Table S9. Enrichment annotation analysis from cluster genes 1-4 derived from Metascape. Table S10. Gene expression profile across samples for selected genes validated by qPCR

Paper: PMC8932223 (part 3 of 6)
